Source: Rummagene, which extracts columns of genes from supplementary tables. Genes are given as human symbols even where the study used another organism, and not in the table's order.

Genes (150): PHC2, SYT13, ZC3H4, TSHR, VEGFC, NRXN3, SHLD1, PLA2G3, BCAS3, TRMO, WFDC2, PRDM11, SMAD6, PRAG1, RNF144B, CDKN2C, CNTLN, CPT1A, PTPRJ, PJA1, IGFBP5, DIO2, NKX2-8, FRS2, ZBTB10, CRTC3, TG, SGK1, ANXA5, CERS6, CGA, BORCS5, ASXL2, DZANK1, ITPK1, CCDC83, CLCNKA, STKLD1, ZNF652, CADM1, INS-IGF2, TNS3, GNG7, MBIP, SYN2, CCBE1, SLC25A37, PDE4B, PDE8B, ELK3, DET1, COLEC10, WNT4, MFSD6, TRIM2, TSPAN6, LDLRAD4, KANK1, B4GALNT3, SPATA13, PRKX, ZNF503, RAB20, NSF, SMOC2, ANXA9, CIAO2A, B4GALNT4, ADCY6, APOH, TPO, SCNN1B, GNG12, NHEJ1, ARF4, FAM220A, ETS1, PPARGC1A, PRKCZ, GNAS, RBM47, KCTD5, TPPP, HLA-C, NEB, SULF1, C1orf116, ZNF493, GLIS3, NEK6, THADA, PPP2R1B, DNAJC5B, SPATA6, SASH1, NRG1, SDCCAG8, NR3C2, MARK4, RPUSD2, FOXK2, PDE10A, PTPRS, ADCY9, MAP2K6, MICOS10-NBL1, RARB, TMEM45B, CAPZB, KDR, GATA4, BMP2, INSR, PCMTD1, CEP128, RAPGEF1, BOK, FAF1, KRT18, TRHR, ITGA8, BDKRB2, SLC43A3, KIAA1217, RAPGEF3, OCLN, TM4SF4, COMMD7, SURF6, CHRNA9, TSHZ3, PTP4A1, SPPL3, SOX9, VAV3, FAM227B, VEGFA, SH2B3, AKT1, TMEM86B, RASA3, BAHD1, NFIA, ZBTB34, BMP4, PTEN, SNX8, KDELR3, IGF2BP2, PDE4D
Column: 41467_2023_42284_MOESM4_ESM.xlsx-Supplementary_Data_2-Supplementary_Data_2_-_Results_for_Stage_1_and_resulting_sentinel_variant_selection_Stage_2_and_meta-analysis_of_Stages_1_and_2
Caption: In Stage 1 (N = **2**)  Supplementary Data 1 to 23

Genes (119): NFIA, PLA2G3, GNG12, PRKCZ, PRKX, CRTC3, RAPGEF3, SDCCAG8, MFSD6, BOK, ADCY9, ELK3, PRDM11, DZANK1, RAPGEF1, ANXA5, DET1, VEGFC, PDE8B, ZBTB34, LDLRAD4, CERS6, CGA, SNX8, SYN2, SULF1, ZNF652, COLEC10, BAHD1, KDR, CD36, PPP2R1B, THADA, INS-IGF2, CDKN2C, RNF144B, PTPRS, KDELR3, PDE4B, CIAO2A, NEB, ASXL2, RASA3, NRXN3, PDE10A, CADM1, SCNN1B, KCTD5, KANK1, RARB, CLCNKA, SOX9, CAPZB, STKLD1, ETS1, VAV3, TRMO, NRG1, COMMD7, FAM220A, SMAD6, CPT1A, ZC3H4, BCAS3, RPUSD2, PTPRJ, NKX2-8, WFDC2, SHLD1, TG, B4GALNT3, ARF4, MARK4, RAB20, OCLN, SPPL3, GNAS, ADCY6, B4GALNT4, TSPAN6, NSF, TRIM2, BORCS5, TMEM86B, SPATA13, PDE4D, KIAA1217, BMP4, NEK6, SPATA6, SLC43A3, ANXA9, CCDC83, SH2B3, FAM227B, PHC2, CEP128, SYT13, MICOS10-NBL1, NKX2-1, AKT1, SGK1, APOH, RBM47, TM4SF4, ITPK1, FAF1, GNG7, GLIS3, INSR, FOXK2, CCBE1, TPO, TSHR, PPARGC1A, ZBTB10, IGF2BP2, PJA1, NHEJ1
Column: 41467_2023_42284_MOESM4_ESM.xlsx-Supplementary_Data_2-Unnamed_55
Caption: In Stage 1 (N = **2**)  Supplementary Data 1 to 23

Genes (417): DMXL2, TTC27, SUCLA2, NLRC5, ANXA5, OPA1, STK25, STN1, IL18RAP, PSME2, KAT6B, CGA, MCCD1, TRA2B, MARVELD2, FCGR1A, TBCD, DNAJC5B, CARS2, SERPINE2, MYEF2, HIPK3, VDR, CAPZB, RPL28, BDKRB2, KDR, ZNF493, NEK6, SUSD3, PRRC2B, BAHD1, GNAS, EMP1, ZNF683, CACFD1, IHH, BRCA2, YWHAQ, ZNF362, COLQ, NFRKB, CD36, FOXK2, TXK, PRAG1, ENC1, TRIM2, VSIG10, PRKCZ, MAP2K6, SRBD1, TMEM45B, NKX2-8, SLC25A37, STAT1, BOK, POLR1C, HLA-C, CDKN1B, ADCY6, REC8, GNG7, INSR, SMAD6, ABI3, PMS2, SCD, TRMO, SASH1, INS, ZBTB10, HKDC1, NHEJ1, SNX22, TMEM43, FAM53B, TSPAN6, LRP6, R3HCC1, GPR65, LYZ, B4GALNT4, APOH, CDK17, B4GALNT3, TM4SF4, PTEN, PTPRS, TSHZ3, MFSD6, TPPP, ZBTB17, TBC1D24, ME3, RAPGEF3, ZNF503, TOP2B, SURF1, SDC4, MAD1L1, AMZ1, IFI44, SLC20A1, MTX1, AGBL4, A3GALT2, IFIT1, CD83, PRKX, BLK, WFDC2, IRS1, SPRY2, BATF2, TRHR, DDX17, LGALS1, GLIS2, PLA2G3, PSMB7, COLEC10, MFHAS1, IGF2BP2, EXOC3L2, ICAM2, MX1, NUMB, MARK4, PURA, DDX60, SHLD1, AGBL2, DTX3, DPP4, INS-IGF2, CCHCR1, PHC2, PLXDC1, MCM8, ARRDC5, RELB, CRACDL, CHGA, PDE10A, CNTNAP3, ITPK1, PPP6R1, CAPN11, INPP5J, ANKRD55, BBC3, NFATC2, STKLD1, ARK2C, NEB, CRELD1, NR3C2, BNC2, VEGFC, NKX2-3, GLIS3, RARB, HESX1, ZBTB34, IFI44L, PARP3, MAL, PXDNL, ABCA5, NINJ2, GTPBP1, SYN2, MLKL, SLC22A17, PLEKHG4, NSMAF, GALC, SGK1, IQCN, GPR162, FRS2, PIK3R1, SPATA6, SULF1, TMEM86B, SEC23B, SCNN1G, PIK3IP1, FDFT1, LDLRAD4, KLF4, CPT1A, CERS6, IGF2, WNT4, KANSL1, MLEC, SLC43A3, ADAM28, PDE8B, BORCS5, IFT38, CKB, NBL1, SERPING1, PJA1, RAPGEF1, TUBA1A, FOXA2, MRTFB, SPATA13, PPARG, CDCA7, TMX4, RASA3, HRAS, SYT13, TRAK1, RPUSD2, PRDM11, CLCNKA, ARHGEF40, DNMT3B, ZBTB42, PHF3, PPP2R1B, PDCD1, CITED2, ZNF704, CLCNKB, SLMAP, RRP12, TIMM10, CRTC3, APOC1, KIAA1217, BCAS3, RASAL2, DET1, ARNT, CCDC83, JOSD1, CCDC77, RBM47, CCDC32, RNASEH2B, GLS2, HERC5, TRDMT1, PTP4A1, HIKESHI, AKT1, RGL4, NKX2-1, SAMD8, HLA-B, SPPL3, PPARGC1A, RNF144B, CEP128, FAM13A, AXIN2, ALPK1, AKR1C3, INPP4B, PTPRC, FAR2, THADA, AHNAK, SH2B3, GBP5, CHRNA9, CIAO2A, CDKN2C, FAM227B, SDCCAG8, ASXL2, LIMK2, GNB1, TP53INP2, OCLN, DDX39B, GP5, SMOC2, NRXN3, MSRB2, TOP6BL, MICOS10-NBL1, LDLRAP1, ARID2, KNL1, CCN4, CNTLN, CCBE1, PDPK1, HSPBP1, ANXA9, TRIM8, SOX9, TESPA1, SNX1, GATA3, ADCY9, DIO2, ANGPTL2, THRB, TRIP13, RAB20, RXFP2, KDELR3, INPP1, CRYAB, F12, GNG12, GATA4, ZC3H4, CDC16, PDE7A, ELK3, PDE4D, ETS1, BMP4, ARL5B, PTPRJ, CNPPD1, ITGA8, FOXE1, IGFBP5, COMMD7, IDS, WNK1, KCNJ15, WWTR1, BUB1B, COMMD4, ATP2B1, IL2RB, SNX8, S100A4, KRT18, TSHR, GALK2, PRKCA, GNGT2, KLF6, SDHD, PDE4B, PCMTD1, SLC23A3, DBH, TTC21A, ASB8, IQCK, TMEM204, FAM220A, FAF1, MC2R, OTOF, VEGFA, C4BPA, LDB2, KLLN, NEMP2, MAL2, KANK1, ARF4, LEF1, HSP90AB1, PHOSPHO1, NOD2, P2RY14, SURF6, TNS3, POLD3, ACP2, CREBZF, VAV3, MAF, C1orf116, TPO, CREBBP, ADGRF3, KDM1B, ZNF652, TCP11L2, WSB2, SRD5A3, SCNN1B, GAS7, NFIA, IGHMBP2, DSTN, RAC1, OXNAD1, CADM1, DHRS3, CYRIA, PHETA1, TG, CYP27A1, NSF, KCTD5, NRG1, BHLHE40, BMP2, ANP32B, PFKM, TGFB2, MTSS1, KARS1, LRMDA, IL10, PTPDC1, MBIP, HMGA2, DZANK1
Column: 41467_2023_42284_MOESM4_ESM.xlsx-Supplementary_Data_3-Supplementary_Data_3_-_Prioritised_genes
Caption: In Stage 1 (N = **2**)  Supplementary Data 1 to 23

Genes (62): BMP2, MAL2, SH2B3, FOXA2, SLC25A37, NR3C2, LPP, IGFBP5, APOH, ZFP36L2, PPP1R3B, BOK, PDE8B, FOXE1, PDE10A, TSHR, SASH1, THRB, WNT4, KANSL1, TG, WNT3, NBL1, TPO, MAF, DIO2, MBIP, LOXL2, ABO, NEK6, NFIA, INSR, ZBED3, PTPRS, AKT1, B4GALNT3, ADCY9, SYN2, SPATA13, STON2, IGF2BP2, CAPZB, NRXN3, B4GALT6, NKX2-3, GNG12, VEGFA, TTR, TGFB2, SOX9, ITPK1, PRDM11, AADAT, PHETA1, PSMB7, GADD45A, CORO2A, GLIS3, VEGFC, NRG1, VAV3, ELK3
Column: 41467_2023_42284_MOESM4_ESM.xlsx-Supplementary_Data_4-Supplementary_Data_4_-_Previously_reported_genes
Caption: In Stage 1 (N = **2**)  Supplementary Data 1 to 23

Genes (18): SMOC2, TSHR, ANXA5, GLIS3, KRT18, VEGFC, ADCY6, SASH1, SH2B3, SPATA13, SGK1, SDCCAG8, TSPAN6, NRG1, DIO2, CADM1, IGFBP5, TPO
Column: 41467_2023_42284_MOESM4_ESM.xlsx-Supplementary_Data_6-Supplementary_Data_6_-_Single-variant_PheWAS_associations
Caption: In Stage 1 (N = **2**)  Supplementary Data 1 to 23

Genes (12): PRKCZ, BDKRB2, TGFB2, INSR, NR3C2, TSHR, PDE10A, TRHR, TPO, VEGFA, AKT1, KDR
Column: 41467_2023_42284_MOESM4_ESM.xlsx-Supplementary_Data_8-Unnamed_2
Caption: In Stage 1 (N = **2**)  Supplementary Data 1 to 23

Genes (191): AKR1C3, AXIN2, IL2RB, C4BPA, WWTR1, ACP2, RRP12, ARNT, IFI44L, GBP5, NKX2-3, PCMTD1, TMEM45B, TOP6BL, AHNAK, HSPBP1, CRACDL, TMEM43, HMGA2, GATA3, DHRS3, AGBL2, VSIG10, SERPINE2, VEGFC, TGFB2, GLS2, DDX17, PIK3R1, SLC23A3, WSB2, MLKL, SLC25A37, KARS1, P2RY14, FAR2, DMXL2, DDX60, TIMM10, ADAM28, FAM13A, ARHGEF40, PHC2, PTPDC1, EMP1, RNF144B, LIMK2, SLC22A17, TSHZ3, CD83, LEF1, S100A4, RGL4, LDLRAP1, LDB2, SDCCAG8, FCGR1A, PHOSPHO1, YWHAQ, CAPZB, PLXDC1, SGK1, NUMB, ZNF683, ENC1, ZBTB17, IHH, RASAL2, SUSD3, TESPA1, PLEKHG4, NSF, NEMP2, PDE7A, RTP5, ICAM2, LGALS1, ZNF362, CRELD1, MTSS1, PRKCZ, DTX3, F12, ATP2B1, TTC27, IL18RAP, MYEF2, MTX1, SNX1, SURF1, PDCD1, SNX22, BATF2, SMOC2, DSTN, TRDMT1, NEK6, IQCN, PIK3IP1, ANXA5, SUCLA2, SRBD1, BNC2, CKB, ME3, IQCK, SNX8, PSME2, HIKESHI, PFKM, FDFT1, ZBTB42, KRT18, TTC21A, TRAK1, IFT38, GPR65, NLRC5, HIPK3, SLC20A1, MSRB2, SASH1, PRKX, IFI44, TUBA1A, OTOF, NFATC2, GALC, NSMAF, FRS2, PTPRS, ARK2C, OXNAD1, HERC5, COLQ, PTP4A1, LRMDA, KLF4, CADM1, IGFBP5, GAS7, SPATA13, CNPPD1, OCLN, KIAA1217, AKT1, KLF6, NOD2, DPP4, SPPL3, SCD, HKDC1, PPP6R1, GPR162, IFIT1, TMEM204, C1orf116, INPP4B, MX1, JOSD1, ALPK1, ANKRD55, ARID2, IDS, MAL2, BHLHE40, MAL, PARP3, TRIM8, TRIM2, NEB, NRG1, CIAO2A, CNTNAP3, FAM53B, TP53INP2, TXK, COMMD4, REC8, KCNJ15, CDCA7, TCP11L2, TPO, SULF1, STN1, CCDC32, KCTD5, PPP2R1B, ARL5B, TMX4, POLD3
Column: 41467_2023_42284_MOESM4_ESM.xlsx-Supplementary_Data_18-Unnamed_18
Caption: In Stage 1 (N = **2**)  Supplementary Data 1 to 23

Genes (191): KCTD5, TRIM8, NOD2, KLF4, CNTNAP3, TESPA1, AKT1, LGALS1, TRIM2, BATF2, FAM13A, NLRC5, CKB, MLKL, NEB, F12, NSF, ARNT, SNX8, MYEF2, GLS2, AXIN2, CAPZB, GBP5, ATP2B1, POLD3, IL2RB, PHC2, AHNAK, MAL, CADM1, PCMTD1, NRG1, ENC1, TXK, RASAL2, BNC2, ACP2, IL18RAP, PIK3IP1, VSIG10, FCGR1A, IQCN, ICAM2, COLQ, PRKCZ, KARS1, SCD, PSME2, IFT38, CIAO2A, ME3, KIAA1217, SURF1, FRS2, PDCD1, HMGA2, SUCLA2, NFATC2, LIMK2, OTOF, GPR65, C4BPA, CDCA7, LDB2, SNX22, SPPL3, GALC, ARL5B, PRKX, DMXL2, PARP3, PFKM, AKR1C3, SLC20A1, TMEM204, DDX60, CCDC32, ARHGEF40, PTP4A1, EMP1, HIKESHI, IQCK, GATA3, VEGFC, GAS7, FAR2, PDE7A, IDS, ZBTB42, NEMP2, RRP12, AGBL2, RGL4, OCLN, CNPPD1, SASH1, CD83, C1orf116, IFI44L, IHH, SGK1, WSB2, EXOC3L2, JOSD1, ARID2, YWHAQ, MTSS1, MSRB2, DPP4, IFIT1, SDCCAG8, KLF6, SUSD3, NKX2-3, ANXA5, TMX4, NUMB, NEK6, TMEM45B, NSMAF, CRACDL, IFI44, ZNF683, LDLRAP1, RNF144B, MTX1, GPR162, TUBA1A, HERC5, ZBTB17, KRT18, PHOSPHO1, CRELD1, SRBD1, INPP4B, TTC21A, TMEM43, DTX3, SULF1, TIMM10, BHLHE40, SLC23A3, STN1, TTC27, PIK3R1, DDX17, ADAM28, OXNAD1, SMOC2, TP53INP2, TSHZ3, PTPRS, REC8, TRDMT1, LEF1, SNX1, FAM53B, ZNF362, MX1, HSPBP1, S100A4, TCP11L2, ARK2C, DSTN, IGFBP5, SLC25A37, PLEKHG4, SLC22A17, PLXDC1, P2RY14, TPO, MAL2, ANKRD55, HIPK3, KCNJ15, COMMD4, ALPK1, HKDC1, PPP6R1, TOP6BL, SERPINE2, TRAK1, TGFB2, DHRS3, SPATA13, PPP2R1B, FDFT1, LRMDA, PTPDC1, WWTR1
Column: 41467_2023_42284_MOESM4_ESM.xlsx-Supplementary_Data_18-Unnamed_19
Caption: In Stage 1 (N = **2**)  Supplementary Data 1 to 23

Genes (154): GNB1, SPPL3, NINJ2, BMP4, ADCY6, RXFP2, PTEN, NKX2-3, BBC3, CRYAB, DIO2, SPRY2, STK25, NFRKB, CRTC3, LYZ, PHETA1, GLIS2, R3HCC1, SGK1, KDM1B, PHC2, PRKCA, IHH, MCM8, KDR, VAV3, PDE7A, DBH, PURA, PDE8B, SCNN1G, NRG1, SOX9, CARS2, SPATA13, HMGA2, GNG7, GATA3, ETS1, PTPRC, RAC1, SNX22, INSR, GTPBP1, SMOC2, MFHAS1, ABCA5, PDE4B, TOP2B, CDC16, PHF3, BLK, TPO, RPL28, NRXN3, SDCCAG8, TRIM2, NFIA, SYT13, SDC4, TG, GLIS3, RELB, AKT1, FOXA2, BMP2, MAD1L1, KANK1, WNT4, MARVELD2, ZNF704, CREBZF, CCBE1, GNAS, VDR, TGFB2, HRAS, SULF1, BUB1B, PDE4D, MAL2, CDK17, TRA2B, IGHMBP2, ANXA5, CHGA, PRRC2B, ARNT, IRS1, KIAA1217, TBCD, IL10, THADA, PTPRS, KRT18, ASXL2, PPARGC1A, GP5, MBIP, CYRIA, IGFBP5, DZANK1, INS, DET1, TPPP, WNK1, CITED2, BNC2, GALK2, CD36, SERPING1, MAF, SLMAP, KNL1, NR3C2, CADM1, GNG12, CCHCR1, CDKN2C, SAMD8, DNMT3B, MRTFB, CGA, NKX2-1, BCAS3, TSHR, SASH1, WWTR1, CACFD1, PSMB7, CERS6, LRP6, AGBL4, LDLRAD4, TSHZ3, INPP5J, PTPRJ, ANP32B, ANGPTL2, GNGT2, CREBBP, NBL1, INPP1, PXDNL, RBM47, PPARG, VEGFC, BDKRB2, VEGFA, PDPK1, PDE10A, SMAD6, ZBTB17
Column: 41467_2023_42284_MOESM4_ESM.xlsx-Supplementary_Data_19-Supplementary_Data_19_-_Polygenic_Priority_Score_PoPS_results
Caption: In Stage 1 (N = **2**)  Supplementary Data 1 to 23

Genes (34): BUB1B, MC2R, TPO, TBC1D24, TG, PDE4D, TSHR, CDKN1B, IGF2, THRB, FOXA2, KLLN, SEC23B, SRD5A3, NKX2-1, AKT1, SDHD, CYP27A1, HMGA2, PTEN, OPA1, RNASEH2B, KAT6B, PMS2, TRHR, HESX1, KANSL1, TRIP13, STAT1, CLCNKB, GLIS3, POLR1C, FOXE1, INSR
Column: 41467_2023_42284_MOESM4_ESM.xlsx-Supplementary_Data_20-Supplementary_Data_20_-_Genes_near_our_signals_associated_with_rare_Mendelian_thyroid-related_diseases
Caption: In Stage 1 (N = **2**)  Supplementary Data 1 to 23

Genes (6): CAPN11, CCDC77, MLEC, HSP90AB1, HLA-B, HLA-C
Column: 41467_2023_42284_MOESM4_ESM.xlsx-Supplementary_Data_21-Supplementary_Data_21_-_Mouse_ortholog_genes_near_our_associated_with_a_thyroid-related_disease
Caption: In Stage 1 (N = **2**)  Supplementary Data 1 to 23

Genes (17): A3GALT2, TG, CCN4, AMZ1, ADGRF3, ASB8, CYRIA, TSHR, BCAS3, MCCD1, BNC2, BRCA2, APOC1, ARRDC5, DDX39B, CDC16, ABI3
Column: 41467_2023_42284_MOESM4_ESM.xlsx-Supplementary_Data_22-Supplementary_Data_22_-_Look_up_of_UK_Biobank_WES_variants
Caption: In Stage 1 (N = **2**)  Supplementary Data 1 to 23

Genes (12): B4GALNT4, SH2B3, SPATA6, STKLD1, FAM220A, TSPAN6, ADCY6, B4GALNT3, TG, CPT1A, APOH, TRMO
Column: 41467_2023_42284_MOESM4_ESM.xlsx-Supplementary_Data_23-Supplementary_Data_23_-_Putative_causal_variants
Caption: In Stage 1 (N = **2**)  Supplementary Data 1 to 23

Paper: PMC10593800
